Paper: PMC7809415
Gene lists read by software from the paper's tables and supplementary files (Rummagene). Names were converted to human gene symbols, whatever the organism studied; row order is not kept.

Column: 41389_2020_299_MOESM1_ESM.docx-0-Unnamed_0
Caption: Full details are available in **Supplementary Materials and Methods**  Supplementary information
Genes (17): CYBB PDK2 NOX5 GAPDH NOX1 SOD1 PDK1 HK2 SOD2 PDK4 NQO1 GSR NOX3 PDK3 CAT PKM NOX4
